Source: Rummagene, which extracts columns of genes from supplementary tables. Genes are given as human symbols even where the study used another organism, and not in the table's order.

Genes (5): ADIPOQ, CETP, LEPR, FTO, LEP
Column: pone.0274904.s001.docx-1-Gene; pone.0274904.s001.docx-3-GENE
Caption: agarose gel electrophoresis. The list of primers used in this study are provided in **S1 File**  (DOCX)  Click here for additional data file

Paper: PMC9488755
